Paper: PMC12242993
Gene lists read by software from the paper's tables and supplementary files (Rummagene). Names were converted to human gene symbols, whatever the organism studied; row order is not kept.

Column: RA-015-D5RA03561A-s001.pdf-0-Unnamed_0
Genes (5): RPS18, RPS19, RPS16, PSMD1, RPS17
